Paper: PMC10690289
Source: Rummagene, which extracts columns of genes from supplementary tables. Genes are given as human symbols even where the study used another organism, and not in the table's order.

Column: media-1.xlsx-mc2-Unnamed_2
Caption: to amplify unique PCR products 100-300 bp long. Gene-specific oligonucleotide sequences are shown in **Supplementary Table 1**
Genes (8): KCNN2 EGFR PPP1R13B CORO1C NFASC AFF1 BCR TNIK

Column: media-1.xlsx-mc-Unnamed_2
Caption: to amplify unique PCR products 100-300 bp long. Gene-specific oligonucleotide sequences are shown in **Supplementary Table 1**
Genes (5): EGFR NFASC TNIK AFF1 BCR
